Source: Rummagene, which extracts columns of genes from supplementary tables. Genes are given as human symbols even where the study used another organism, and not in the table's order.

Genes (1531): PAEP, S100A7, IL12A, GOLM1, CDKN1A, PTPN23, NUMBL, CDK9, PLTP, IL18, CCL17, TNFRSF1A, TGFBR1, IQGAP1, IL11, CD28, CCL8, RMC1, NRP2, ALOX12, GALNT12, CD14, ADAM17, PLCE1, EGR1, STX4, TRIM44, FOXP4, NFATC2, AICDA, CD83, SERPINE1, IL22RA1, PPM1F, FCER1A, SIRT6, PDGFA, KRAS, CD74, SHC1, HOXA10, NODAL, MAPK3, APOA2, AGT, CBL, TWIST1, TNFRSF9, SIGLEC9, PTP4A3, PIK3CB, TOMM20, ERAP1, GBP5, POU2F1, CD209, PLD4, CLEC16A, BBC3, TRPC6, PRNP, PDE7A, RARRES2, RORA, IGF2BP2, LIPA, CCN4, ZEB1, PSD, RPS6KA4, LAMP1, HSPA1B, MAPK8IP1, SAC3D1, TGM2, CCR10, PIBF1, SCAMP5, ACO1, CLEC12A, IFNG, JPH4, MTHFR, HSPA4, MMP13, TCF7, PLG, SPSB3, FAM3A, WNT2, DNAJA4, PPP5C, FTL, DDX21, BTNL2, IFNE, NR1H4, PIM3, VIP, TLR5, SLC4A5, IL18R1, TGFB1, FOXO4, VSIG4, EOMES, PPIA, HAVCR2, FLT1, SPHK2, MAP3K11, ZC3H12A, SOCS7, OXT, HDAC11, POU4F1, MAP3K8, WNT1, LRG1, IL32, F10, CIAPIN1, CXCL12, UBC, CD46, DDOST, DYNC1I1, SPI1, IFNA8, PTGDR2, FLOT1, ELF2, NOX4, STAMBP, STAM2, TYK2, HOXA13, TMEM9, FLI1, NR1I2, BCL3, CASP4, ILF3, AR, RASGRP1, GAB2, ALK, CCL21, PLAC8, RORC, CCR5, HCAR2, PRKCZ, TIMP3, GRK2, PTK6, LRP1, CCL22, IGFBP3, OXTR, SH2B1, PRL, CDC42, LRRK2, BMP6, RELB, CADM1, CNTFR, IL3, CMTM7, UBAP1, ANGPT2, TRIB3, AREG, FLT3LG, NOX5, PTPN4, ZBP1, ITGAM, CD1D, KCND2, BTNL3, TREM2, TBX5, TYMS, CCL3, HSPA1L, PREX1, LAMA5, RNASE9, APOE, SCGB1A1, IL6, CD33, NDN, BTLA, NDUFB6, MTOR, DOCK8, PGGT1B, FPR1, MMP3, ALDH2, INHA, IL1R2, PAK1, CCL5, KCND3, WNT6, ZNF675, EP300, GHR, CSF2RA, KITLG, ATP6V0A2, IL2RA, TSC2, PHF11, MAP2K6, CRLF1, MTDH, NAMPT, PPARD, FZD5, INPP5D, IFNGR2, SYT11, SDC1, EREG, ASB6, NR1H2, P2RX7, CREBBP, CXCR5, CALCOCO2, MMP2, NCAM1, NR2C2, MECOM, TNFSF15, HCLS1, PHEX, RAB40C, CRP, CHI3L1, PCSK5, FLT3, RIPK2, CRH, CD276, NLK, GDF2, PSMC5, HLA-F, GPI, ADA, DBNL, SYK, ASB1, MNAT1, LRRC32, ARHGAP10, MRPL17, KLRF1, IL33R, STAT5A, NMI, NOX1, FYN, WNT3, UBD, PLD3, IL27, AGBL3, IL17C, RPS6, HCK, CFTR, HMOX1, IL17RB, FAS, ZFP36, TICAM1, ZBED3, STAM, KIR2DL4, CSF1, RAC1, TULP4, JAK3, B2M, DRD2, PER1, RAB6B, PTPN7, UBASH3A, IFNB1, TOPORS, PTPRD, GLP1R, TIMP1, RPS3, ASB17, PENK, CLEC6A, CMTM2, P2RY12, DUSP1, MAP3K1, SUPV3L1, SNCA, RXRA, IL10RB, RUNX1, CR1, INHBA, CAMKMT, PTPN14, AKT1S1, IGF2BP1, SESN2, IL31, WSB1, SOCS1, CCL26, RHOA, HLA-E, SOS1, PKD2, APOA4, NGF, ASB11, IGF1, GHRL, CNOT9, MAP3K5, SFTPC, BMP1, CXCL11, IL21R, CX3CR1, CLEC7A, IFNL3, CXCL14, RGCC, CCL19, PRKCQ, SATB2, IL5, TLR10, BAP1, SERPINA1, DUSP10, BTN3A3, CCL24, ADORA3, BMP10, LAT, IRF4, LITAF, CBLB, TNFRSF14, KLF4, SIGIRR, IL23A, COL3A1, PTPN13, DDIT3, ITGA4, LCN2, TRAF2, NLRP10, LIMK2, MITF, CCL2, NDUFA2, PLAT, JAK1, CD34, NGFR, MSLN, ALDH1A2, PTGER4, IL36B, BCL10, PSEN1, JUNB, POU4F2, GDF3, HTR2B, DEFB103B, LACC1, CAMK4, GPER1, DEFA1, STAT4, CASP8, MYO6, COL4A4, SPSB2, MET, EEF1A1, VDR, F2R, SRGN, IL20RB, CXCL2, CTSB, MYC, EZR, TLR2, CSF2RB, SST, FASLG, PAFAH1B1, CXCR6, GPAM, IL1R1, SLPI, KLF1, OPRL1, IFNL1, ZEB2, P2RY1, DHX36, LTB4R2, ID3, ADORA2B, THBD, FAAH, PTPN18, LEPR, EPHA4, IL1RN, TNFSF18, CD200R1, CEACAM5, TNFRSF4, IL33, GSK3B, COMP, TREM1, CD44, FOS, LCP2, IL36G, ITGAL, SH2D1B, IGF1R, MS4A2, LMAN1, CARD11, USP8, UNG, NFATC2IP, SCN9A, MAPK7, CCL25, KIT, PLK3, CASP3, ERN1, CLEC1B, WNT4, ZNF598, AGPAT1, S100A12, IL36RN, TENM1, MALT1, IL23R, EDN2, BCL2, CDK8, NOS1, DIABLO, B3GAT1, IL1RAPL1, GPRC5B, ABCB1, BMP8A, VEGFA, IFNLR1, CLEC4E, LPAR1, CD70, CCND1, HLA-DPB1, INHBE, HDAC1, FADD, BIRC3, IL5RA, UBA52, MAPK8, AKAP6, PF4, SPARC, SMAD7, LY96, COLEC11, GDF7, EIF2AK2, CLCF1, NR2F2, SLC9A8, OAS1, TMIGD2, DAPK1, SLC3A2, BATF, STAT1, PTPN12, NUP98, IL17A, RSAD2, OCLN, MAFB, CMTM3, XKR4, SASH3, ADIPOQ, PRKCE, HSP90AA1, ASB4, HDAC9, LGALS9, LGALS1, MPO, KPNA1, CYTIP, WNT5B, TRAF6, LIPG, TFPI, ASB9, MAPK14, KDM6B, STIMATE, CEBPE, CCR4, LTBP1, ACACB, FSTL1, TERF2IP, BRAF, CDK6, TNFSF4, GRIN2B, NR4A1, MAPKAPK2, CCL18, TRIM50, LDLRAP1, IFNA7, CMTM1, VTCN1, BSG, ADCY7, CXCL9, HSP90B1, LCK, ADRA2A, SLC4A3, CEBPA, CD160, MERTK, PTPN6, TNFRSF18, PRLR, STX1A, OTUB1, CIDEA, SOCS5, CX3CL1, GAS6, USF1, CD19, PTGDS, ATG5, TAX1BP1, BCL6B, NLRP8, APPL1, NOTCH2, HILPDA, SOD1, NEUROG3, GDF5, UBB, TRIM21, HSPB1, EDN1, IL3RA, GATA2, ACE2, SLAMF1, S1PR3, THPO, PRKAA1, IL37, HSPA5, PLP2, SMPD2, VAMP3, NR3C2, MFAP5, RNF41, PTN, GATA1, IL6R, NKX2-1, ACP5, THBS1, MSN, C1GALT1C1, FTH1, GRN, RETN, NR3C1, PDE4D, TNFRSF11A, SOCS2, PRTN3, BMP3, MAP2K2, BMX, TAB3, S100A4, EPHA3, BTN2A1, CLEC5A, CRNN, VPS26A, TACR1, GPSM1, ADM, TOP1, FOXF1, IFNA16, FCAR, FCER1G, ECM1, C6orf120, TRPV1, IL17RC, FOXO1, NLRC5, ARHGEF1, IL12B, BCO2, PIM2, CD163, CD36, UCP2, PARP1, PTS, PRR16, TIMP4, FRMD1, CD86, RAB14, TNFRSF12A, TLR6, CD96, PPP2CA, SLC15A1, GDF6, KDELR1, CSN1S1, CRKL, TNFAIP3, TNFRSF25, BMP2, MEFV, SLC22A5, TNFRSF8, MCL1, SLC2A1, IL20, GCG, C4B, IL1RAP, CRK, RELA, IFNA6, POMC, USP36, WNT16, CKLF, DBH, RNASET2, PTPRZ1, AIM2, AANAT, PPBP, POSTN, APOL1, CNTF, CRTAM, PLAU, NT5E, S100A8, NLRP3, DPYSL3, IL17F, CLNK, TERT, CTF1, ABCD2, BAD, IL34, LGR4, IFNA2, PPARG, ITGB1, CCR1, ITGB2, F2, TNIP1, IFIH1, TNFRSF10A, PPM1B, WNT8A, WNT11, RCAN1, HPSE, IL25, IL7, HGF, BTN1A1, AVPR2, ASB10, CD244, LY9, FUCA2, BLK, WNT2B, SAA2, RFT1, BTN2A2, FOXH1, NOTCH1, KMT2B, SOCS4, TYROBP, PRG2, FZD4, CCDC88B, AGTR2, NLRC3, PDGFRA, ASAP2, FCRL4, SLURP1, ANGPTL2, CSF3R, PDX1, CD1C, EGF, FAM3D, SHH, WNT10A, PADI2, WWOX, ANXA1, FFAR3, TNFSF9, SREBF1, SEMA7A, CCR9, TGFBI, PRKCB, SASH1, NAA35, CUX1, APP, STK11, IL9, IL18RAP, AIMP1, MMP8, NFATC1, CHUK, PLA2G5, STX3, TNFSF13, FCER2, CTLA4, MCAM, LIF, ASB7, ASB12, IFNK, F2RL1, CHRD, XIAP, PROM1, TLR1, CCL28, NPPB, NR1I3, GJA1, TNC, NOG, CA2, SFRP5, SOD2, TXK, MAP2K5, IFI16, SLIT2, INHBC, BACH2, SELL, CCDC86, RAB27A, RAPGEF1, PRF1, RDX, ADAMTS6, PTPN5, CCL11, CXCL8, KCNA3, IL36R, C4A, LRRC4, PPM1D, PPP3CB, PARK7, FER, PRKACA, MYD88, S100A9, FGR, HBEGF, ORMDL3, NFKB1, PTPRE, AUTS2, MTUS1, PAK2, CENPU, AHR, MYLK, NHLH1, ANKRD1, TIGIT, IGF2R, ZC3H10, HLA-A, CTH, PDZK1IP1, ECRG4, KRT18, MUC1, FFAR4, CYBB, OPTN, TNFSF11, GALC, AGER, IFNW1, NDFIP1, CXCL13, CPAP, TLR9, IL16, RNF113A, CXXC5, FOXO3, RPS27A, GJB1, PRMT5, KPNA6, FGF10, TGFBR2, MX1, CNTRL, C3, CSF3, DNMT1, SELENOS, DAB1, BDKRB2, TAF9, NFATC3, CARD14, PPARA, BTNL9, PTPRK, TCIRG1, TXN, PCSK9, PDCD1, GDF15, SF3B1, TNFRSF6B, KCNJ10, FAP, RICTOR, ABCG2, IDO1, MSR1, REG1A, TEC, TAC1, S100B, CXCL5, ELAC1, ADORA2A, CSF2, PXDN, MME, GANAB, CAMP, PTAFR, ASB14, ELAVL1, MSTN, CLEC9A, CEACAM6, HRH4, MAMLD1, S100A13, INS, CASP1, TUT7, FOXP3, PTPN2, OSM, PDCD4, CEBPB, PTGES, IL2RG, SMARCA4, NOS2, SLAMF6, BAG1, GFER, GRB2, CYP27A1, ZC3H15, CD274, WNT7B, HRH1, ABCB5, APOA1, IL10, PGF, PGLYRP1, TNFSF13B, PIK3CD, CRYBA1, PTPRC, WNT3A, CTSD, TWSG1, BMP4, NCR3LG1, XCL1, CCL20, MAML1, LBP, DNAH3, CD81, DGKA, IL17B, IRAK1, XDH, GPNMB, TRIM6, CXCL10, SREBF2, GRM5, LTF, ALOX15, NLRP13, IL15, SLC7A5, LILRB2, MPL, IL7R, IL15RA, FN1, TRIM5, SQSTM1, BMP15, INHBB, ISG15, LTA, PECAM1, IL13RA2, STAT2, SFRP2, KCNK5, DHX15, TLR4, TLR3, NLRP12, LIFR, SPDEF, TOR3A, CCL27, ITGB4, GADD45G, ASB13, MAP3K7, A2M, RNF128, NTRK1, IRAK2, IK, TGFB1I1, IL2RB, HHLA2, TNIP3, MGP, CMTM5, KAT2A, IL17D, TEK, ITGA1, WNT8B, ANXA2, IFNL2, SCG2, ALOX5, TXLNA, IL27RA, HAX1, C5, CYP3A4, PTGIS, HTR2A, CXCL6, BCL2L1, SELP, PTBP1, TXNDC5, MAP2K4, CMTM8, ESR1, DEFB4A, BMP7, ATP2B1, IRF8, TAB2, LEP, EPOR, PDYN, IL1RAPL2, FUCA1, RPL10, CXCL16, SRC, UBE2D2, YWHAZ, CNTN5, IRF5, CITED1, KRT7, IGFBP4, CCL7, SIGLEC14, MST1R, TRPA1, ICOSLG, OTUD6B, CCL1, DLL1, BTN3A1, FGF2, ASB18, IFNA21, CCDC88A, COL1A2, ITGAX, CEACAM1, CTNNB1, U2AF1, ARG1, PTX4, TSLP, ASB5, WNT9B, CISH, APOD, ADAMTS4, NDRG2, APOBEC3G, BCAS3, PELI1, DAGLA, NFKB2, GATA3, C5AR1, IFNAR2, FLG, CBFB, CSF1R, CD40LG, EPO, MDK, GZMA, THNSL2, JUN, LTB, DDAH2, ABCA1, ANKRD2, NQO1, VIM, MAPK1, MAVS, CD180, SKIL, GDF9, CXCL1, DPP4, IL13RA1, IL9R, IKBKG, MFRP, CCL4, ICOS, JAK2, WNT7A, F13A1, BAK1, FPR2, GSDMD, BCL6, ROBO4, FOSL1, NCR1, IGF2BP3, NFKBIA, ELF1, SGK1, ASB8, CSNK2A1, GLYR1, SKP2, SIGLEC1, LEFTY1, CTCFL, MAF, SAA1, AGO2, SRSF2, ELANE, SPSB4, C3AR1, ATP8A1, ACE, ERMAP, DDX1, BST2, GH1, SERPINC1, SARNP, ADAM10, F3, CD40, NCSTN, IL11RA, REL, IL4R, IKBKB, SRF, NLRX1, GAB3, SECTM1, HLA-DRA, CACNA1C, ATG16L1, IL24, SCNN1A, TBXA2R, XCL2, CFH, CRLF2, IL19, PLEKHO1, HLA-G, LILRA2, SLC8A1, S1PR2, RAET1G, AGPAT2, CXCR4, MAPK9, PLA2G2D, YY1, NR5A2, OPRM1, GDF11, GRIN1, TP53, SIRT1, KLRC1, AKT1, PTPN22, GNAQ, DDT, RAB40A, KLF5, CD4, USP17L2, TOP2B, RYR1, TMEM102, SFTPD, ERBB2, IFNA13, ASB16, ELF3, SDC4, RLN2, GPSM3, TNFRSF11B, MAP2K7, HIF1A, VCP, PTPN1, FABP4, SENP3, ASB2, CD24, MMP1, PANX1, SLC11A1, CER1, CNR2, SPOCK3, MON1B, RAB40AL, ABCD1, NSD2, P2RY11, KLRB1, FGL2, TMBIM6, RUNX2, CCND3, SH2B3, IL26, CUEDC2, ATF2, PTGDR, GLI2, UBA6, CD47, PDCD1LG2, BRAP, INPPL1, HLA-DQB1, MAP2K3, CXCR1, HRAS, TGFB2, GZMB, CASR, GNAS, DUOX1, IL38, PRKN, CCR2, IFNA1, CD200, SELE, DNAH9, IL1B, S1PR1, ITIH3, ZAP70, SPSB1, ASAH1, TIMP2, LEFTY2, PTGS1, CP, STAT6, FKBP6, IL17RA, MOG, LYN, CCL13, MAOA, MRC1, GKN1, IL18BP, TLR8, GREM1, LEF1, FCGR3A, NANOG, RARA, CCR8, IFI35, ETS2, CAV1, STAT5B, SGK3, CXCR2, HSD11B1, STAT3, IFNA17, ACTN4, KLRK1, CST3, PAPPA, HDAC6, C1QTNF9, KAT2B, NOD2, MT-CO2, NFAM1, THEMIS, CALR, SPP1, FES, NFATC4, IL13, FCGR2B, IL12RB1, MBL2, FAM3B, GDF1, PIK3CG, TNFSF8, HSPD1, KLF2, BTK, ADAMTS5, WNT9A, ITCH, BIRC5, PRKCA, BCL2L11, SKAP1, PIK3CA, ATP10A, ICAM1, CD55, BCL2A1, GBP1, FIP1L1, IL22, RHOU, CHRNA7, LPL, SMAD3, LILRB1, MIF, HMGB1, ATF3, IFNAR1, PPP1R11, SH2D1A, NCR3, ITIH4, GPR84, MAPKAPK3, IRAK4, CCL3L3, MEX3C, WNT10B, IKBKE, LGALS3, CD226, PTPRN, OSMR, STIM1, PBX1, IL22RA2, TLR7, IL4, RARB, KARS1, FGFR1, MKI67, NFAT5, TRPV4, NKX6-1, IRF3, APCS, LRPAP1, LIN28B, RTN4R, SOCS3, STK35, CD80, HSPA8, TBX21, CD8A, IL20RA, OPRD1, PTK2, HOXA9, IFNA14, CLC, HFE, IL17RD, TGFA, NOD1, BDNF, CEBPD, ACVR1B, BACE1, LRRFIP2, ITGB7, MAPT, IL12RB2, GFRA3, USP15, WNT5A, ASB3, IFNA4, TNFRSF1B, CLEC4A, LRP8, PTGS2, NRG1, TRAF3, GC, F11R, LGI3, PIM1, RACK1, GPR65, VEGFC, WSB2, TBK1, PIK3R1, TNFSF12, BHLHE41, ATF4, EGFR, INSR, STUB1, SOCS6, NDP, TUFM, TFRC, PDGFB, TRAF1, IL10RA, NPTN, LTBR, BMP5, AXL, FSCN1, CXCR3, RIGI, TIRAP, CCL16, NRP1, PLA2R1, IRAK3, TMF1, CARD9, IRGM, VAV1, CHGA, EBI3, TIA1, CCND2, IFNGR1, KHSRP, PIN1, VCAM1, PRKCI, IL6ST, CCR6, SNAI2, IRF1, BMP8B, SCGB3A1, PYCARD, CYTL1, SIRPA, IL17REL, IFNA10, PGRMC1, MMP9, ROCK1, XBP1, TGFB3, LAG3, GREM2, LPAR3, FAM3C, GLMN, DLG1, IL1A, TLE5, ENTPD1, PADI4, TRPM4, TNFSF10, CYP19A1, ITPK1, ASB15, HLA-DRB1, RARG, GAPDH, TNF, CD6, DHX9, IL2, GUCY2C, ITK, PPP2R1A, CRLF3, SCGB3A2, LMNA, SOX2, ZNF827, IL21, SORT1, IL36A, FCGR2A, PML, C1QTNF3, CCR7, ANGPTL4, PTPN11, DYSF
Column: 12859_2022_4917_MOESM2_ESM.xlsx-Sheet1-node1
Caption: interaction data for these cytokines were then obtained from the String database (https://string-db.org/), involving 6**2**  Additional file 2. Interactions between cytokines used in the study

Genes (1544): HBEGF, MECOM, TLR4, KLF2, LCP2, NHLH1, WNT8B, ITGA4, SRC, LTBR, APOA2, ELF1, EP300, DEFA1, ITIH3, SCIMP, FGFR1, RUNX1, GZMA, SH2D1B, GRIN2B, PER1, NT5E, ADCY7, RNF41, IL17F, IFNA5, DOCK8, IFNL1, SPATA2, LEFTY1, AGPAT1, IL21, GCG, ACVR1B, VEGFA, LIF, CCN4, FGR, IL1B, MET, ADORA3, PIBF1, TRIM5, ZC3H12A, CUEDC2, CYP3A4, APOC1, TOP1, NDP, KRT7, TNFSF13, ITCH, GFER, IFNA1, MYO6, EOMES, CXCL1, USP15, PIK3CD, FLT1, EPGN, SOCS6, PPBP, ASAH1, IFNA8, CXCR5, PAK1, TBK1, PLEKHO1, CCR4, TRPA1, AGO2, CSF3, PTGES, MAP3K8, RARRES2, TIMP1, STK11, CP, SST, PIM1, GSK3B, RGCC, CD40LG, ASB17, S1PR2, SCGB1A1, CD33, CNTN5, STK35, RARB, SOCS7, ADORA2B, IL17B, CYP27A1, JAK3, CD55, PDX1, SASH1, INHBE, TBX21, ISG15, HMOX1, BIRC5, TSLP, WNT9B, CA2, GPSM3, IL17RD, MMP2, SPHK2, JPH4, XKR4, HLA-F, LRRK2, CR1, NPTN, IFNE, SLC9A8, MSTN, THBD, SERPINE1, BCL6, KRT18, CLEC7A, UBC, NSD2, POU4F1, PRKN, LPL, IL2RA, SOX2, SLC3A2, TNIP3, PRKCI, ERN1, ADRA2A, CXCL5, TIMELESS, CTSB, IL36G, TRPM4, PENK, HDAC9, AICDA, CDK9, SENP3, ITPK1, PPARA, PDCD4, GRB2, DBNL, PTGDS, EDN2, MIF, CITED1, CRLF1, THNSL2, CCDC88A, TRAF1, UBD, HSPA5, SCGB3A2, WNT2B, APPL2, AXL, CSF1, PADI4, EPHA3, IL27, CD70, F2RL1, SPP1, PIM2, TLE5, DUOX2, LTB, TNFSF11, MEFV, JUN, GDF5, TRIM50, BRAF, IL12RB2, CD36, BAP1, OTUB1, KCND3, SPSB4, GAB2, PRKAA1, CNOT9, OSM, RNASET2, SIGLEC14, IFNL2, AKR1C1, JUNB, MKI67, CEBPD, SMAD7, BSG, TERF2IP, PPP2CA, RPL10, TGFB3, PGF, MTDH, VPS26A, VIM, PTPRC, DGKA, IL1R1, ANXA1, BMP1, CLEC12A, HRH1, STX1A, IL12A, IL22, TLR10, CRTAM, PLTP, TNFRSF9, RPS6KA4, WNT11, NFKBIA, OPRL1, TMIGD2, FOXP3, NCAM1, OXTR, OTUD6B, TIMP2, RAB14, IL2RG, MTOR, RETN, SEH1L, CCND2, SCNN1A, TLR6, PAK2, IRAK3, CIITA, SLC7A5, TLR8, PTN, HDAC11, SIGIRR, GRK2, PLCE1, TRIM21, WNT3A, BTK, ECSCR, TWIST2, ERAP1, MPL, CCL27, SOCS2, PLAU, BCAS3, INHBA, CTH, ACO1, NAA35, CRLF2, CSF1R, IRF5, HSPA1B, ASB2, NOTCH2, TUT7, PAFAH1B1, RPS27A, PTPRE, TFRC, LRG1, AKT1S1, MALT1, PYCARD, CREBBP, FIP1L1, SLAMF6, RUNX2, SESN2, NODAL, MST1R, WNT2, INAVA, PAEP, NR3C2, CLEC4E, ERBB2, PLA2G4C, DBH, CCL5, TYK2, TYMS, MMP9, HTR2B, CCND1, MAPK8, RIPK2, STAT2, FOSL1, TNFRSF1A, IL11, SYK, MTHFR, OPRM1, KLRF1, SCGB3A1, ECM1, GLMN, S100A7, GDF10, TRIM6, CRH, NCR1, RPS6KA5, ATF3, MCAM, PTPRZ1, STAT3, MAF, KDM6B, LITAF, IL7, SIRT6, FOXO3, VCP, LPP, EDN1, SPPL2B, TLR5, TNFSF9, GALNT12, SREBF2, SFRP5, IL17A, STIM1, ITGAX, PDZK1IP1, EREG, CRNN, GANAB, RELA, HAX1, IL18, GDF6, CCR8, C3AR1, TMBIM6, INSR, MMP8, CTNNB1, TBXA2R, SPSB3, CXCL2, ASB4, MAMLD1, LTF, IRGM, ADAM10, PRKCA, SHH, SDC1, CLCF1, CCL21, PTPRN, STIMATE, PUS7L, KCNK5, CD209, MAPK9, TAB2, NOG, LBP, NLRX1, COLEC11, FAS, NFATC1, CEACAM6, CTSD, POU4F2, ANKRD1, GFRA3, HCLS1, TIRAP, NFAT5, CD81, LRRC19, IL17D, CASP4, RNASE9, GLP1R, EPOR, LIFR, ABCA1, IL23R, SKAP1, OPRD1, CCL22, FAAH, SAA2, LEF1, RYR1, C1QTNF3, U2AF1, PLG, AGBL3, BDNF, THBS1, PTPRD, PTPN11, FZD5, S100A8, SELE, NANOG, CD226, ELF3, NDN, DDX1, ZMYM2, PTPN6, GJA1, IGF1R, CMTM1, SPSB1, CDKN1A, FN1, PTGIS, CD180, HRH4, C1GALT1C1, IL23A, PHF11, SOD2, PELI1, WWOX, FER, BMP6, KAT2B, IFNK, GZMB, TNFRSF11A, ANXA2, MSMP, SELL, LGALS3, DIABLO, DYSF, STAT1, IL6, PF4, MYC, WNT9A, WNT3, CXCL12, SOCS3, CLNK, ANKRD2, TREM2, WNT10B, HSPA4, ACTN4, TWSG1, TIA1, KCNA3, TICAM1, ATF2, CCND3, UBA6, PIK3CB, PPM1D, AKT1, CXCL13, PTPN22, KARS1, IL1RAP, PIK3CA, CMTM2, IL37, MS4A2, SLC8A1, MERTK, MAPK1, CEBPA, BMP10, FASLG, CCR10, C4A, PIK3CG, IL20RA, IFNAR2, C6orf120, IL36R, LGI3, JAK2, STAMBP, ASB13, NEUROG3, KMT2B, FOXO1, GRIN1, HAMP, ACACB, ASB1, LTB4R2, IKBKB, PTPN7, TENM2, CALCOCO2, RHOU, NMI, IL19, NR1I3, IFNA14, MBL2, MAOA, CCR5, TNFRSF25, TMF1, TXN, CASP8, PTBP1, HPSE, EPO, PPIA, F2, SRF, PREX1, SPARC, CADM1, COL3A1, NGF, NFATC3, CRIP2, CLEC9A, BCL10, IL12B, MAP3K11, MAP3K1, LEFTY2, SLPI, BCL2L12, TNFSF12, CD80, DGKZ, IL1RAPL1, TNFRSF8, IL13RA2, LIPG, CYP19A1, MX1, HIF1A, BCL3, LRP8, INHBB, CYBB, CEBPB, MSN, CLEC1B, FTL, CD4, SEMA7A, PDCD1LG2, CX3CR1, ATF4, IRAK1, BMP4, FOXO4, MEX3C, MAP3K7, LCN2, ITGAL, S100B, IL24, WNT7A, ADAMTS5, PLAC8, FLT3LG, COL28A1, F11R, ADORA2A, SYT11, TLR3, IL13, IQGAP1, UBASH3A, IL4I1, STAT4, ALDH1A2, UNG, IL13RA1, CFH, WNT5A, ACSL1, TAC1, PRR16, CACNA1C, EIF2AK2, ABCB5, CCL15, FAM3D, CASR, RHOA, DDAH2, GJB1, FPR1, AGTR2, SRSF2, DHX9, SOS1, ADIPOQ, IGFBP4, IL26, RLN2, HFE, CLEC6A, LAMA5, NLRP10, CAMK4, PTAFR, PDE7A, PTP4A3, SFTPD, P2RX7, TM7SF3, NCR3LG1, TIGIT, FCER1A, IFNLR1, AGT, RORA, HLA-E, FLG, KIR2DL4, SF3B1, RARG, RARA, ILF3, TRAF6, BIRC3, MFAP5, PLA2G5, PTS, ACE2, PPP1R11, CD1D, SNAI2, CAMKMT, CCL14, S1PR3, NLRC5, SQSTM1, SRGN, CAMP, HDAC6, CCL20, OSMR, OPTN, NFAM1, TEAD1, SMARCA4, NRG1, F3, IFNL3, STX4, IL18BP, USP36, RMC1, CPTP, ITGB2, VAV1, MRPL17, CTF1, CLEC16A, HLA-G, AUTS2, PTPN9, IFIH1, CHRNA7, FABP4, TNIP1, CCR1, PCSK9, BATF, IL1R2, VDR, AIM2, IRF3, AGER, WNT5B, IGF1, ORAI1, DDIT3, NAMPT, ARG1, NOD2, IL36RN, FADD, PTK6, CNTFR, SARNP, IL31, BMP2, CCL3L3, BCL2L11, TLR7, CTCFL, ARHGEF1, DAB1, CD44, TNFRSF11B, GLI2, IL18RAP, RNF113A, SORT1, PIM3, CASP3, CSF2RB, SASH3, TLR9, APCS, KPNA1, IL36B, FOXF1, C4B, GBP1, GBP5, FAM3A, GDF15, RSAD2, AVPR2, GATA1, CD86, CKLF, KLF1, SAC3D1, YWHAZ, S100A13, CTLA4, CARD11, EZR, GNAS, ATP8A1, ORMDL3, DNAJA4, TRPV4, TRPV1, TOPORS, XIAP, SELENOS, PSEN1, CD47, IFI35, NOS1, ZFP36, SPSB2, CXCR2, CD160, TOP2B, LILRA2, SATB2, BMP7, XCL2, ASB18, SERPINA1, CMTM7, LAMP1, ATG5, HAVCR2, TREM1, B2M, KRAS, CXXC5, TEC, IL3RA, USP17L2, CCL16, POU2F1, CXCR3, IL16, XCL1, LGALS9, IL38, GHRL, ZNF827, FFAR3, CYTIP, CD19, IRF8, PLD3, PBX1, IKBKG, HLA-DQB1, ATP1A1, GPNMB, NR4A1, PLA2G2D, MDK, IL2, DUSP10, KLRK1, CBFB, SAFB, IFNG, SLIT2, SH2D1A, HMGB1, DNAH9, PTPN4, MAML1, SFRP2, LMAN1, CCL8, HSPD1, INPPL1, RBM4, ERAP2, TGFBI, LRP1, HSPA1L, APOD, PRMT5, TNFSF10, PTGDR, BST2, BAD, TNFRSF6B, TP53, DHX15, PTPN23, ID3, CD96, CD274, ATP2B1, GAPDH, WNT1, PTGER4, DENND1B, APPL1, IL25, PTGS1, AIMP1, MAP2K3, LURAP1, TYROBP, IL36A, DDOST, LMNA, NLK, S100A12, ALDH2, ACE, CD244, ANGPT2, GATA2, PTPN14, NKX2-1, NFKB1, ICOS, TIMP3, RAB40A, TUFM, LDLRAP1, PML, CNTRL, ICAM1, PTPN20, ADAMTS4, PRG2, LGR4, PIN1, LILRB1, HSPB1, FGF2, KCNJ10, CNTF, CCL26, GH1, AHR, NUP98, UCP2, CXCL10, CD200R1, DNMT1, IL1RN, CCL4, NDUFB6, IL5, SCG2, YY1, CPAP, NFATC2IP, SLC15A1, BTN1A1, CCR2, CMTM5, RCAN1, LILRB2, NOTCH1, IL9R, UBAP1, CLEC5A, TXNDC5, PRLR, SLC11A1, SPON2, IL6ST, IFI16, DHX36, MAPK3, PTCHD1, RAPGEF1, ITGA1, LIPA, SPI1, CD276, ALOX15, ALOX12, CCL7, DRD2, RAB40B, MME, MAPK7, PRF1, TNFRSF1B, P2RY11, PTPRK, MNAT1, IL17REL, CDK6, CD6, FOXH1, GREM1, HOXA10, NGFR, PDGFA, SPOCK3, TAX1BP1, LGALS1, NDRG2, ASB3, LEPR, ASAH2, TNF, XBP1, CCL18, UBB, KAT2A, NKX6-1, GHR, UBE2D2, NR2F2, BCL2, PCSK6, PPM1B, NR4A3, BMP3, ADA, TOMM20, SGK3, CCR9, IL9, CER1, PGGT1B, CSN1S1, IL22RA1, NLRP7, NLRP8, CSF2RA, NTRK1, USF1, MOG, PID1, BMP8B, CUX1, IL20, KLF4, ATP6V0A2, MUC5AC, ASB10, WSB1, PPARD, NR3C1, IL4, STAM2, TNFRSF14, PDCD1, NFATC2, LRRFIP2, ELF2, HDAC1, MFRP, DCHS2, FLOT1, IL34, TGFBR1, KDELR1, TGFB1I1, XDH, ITGB7, LTA, HSPA8, RORC, BAG1, PRKCE, RELB, POSTN, HLA-DRA, IGF2R, LACC1, MAP2K2, TERT, BCL2A1, TNFRSF10A, CCL3, GDF3, A2M, CD1C, KLRB1, TGFB1, CRKL, PDGFB, TNFSF15, SKP2, SCAMP5, ELANE, TNFRSF18, JAK1, APOBEC3G, MAP2K5, CSNK2A1, BTN2A2, TGFA, F13A1, RICTOR, ARHGAP10, ANGPTL4, DEFB4A, BCL6B, CSF3R, SUPV3L1, UBA52, GALC, BACH2, IL2RB, GPR65, LPAR3, IL11RA, PTPN13, ZBP1, IGFBP3, S100A4, FOS, RASGRP1, GPRC5B, CIAPIN1, C3, IL27RA, PTPN1, STAM, LPAR1, GUCY2C, COL4A4, HHLA2, ICOSLG, ASB11, FUCA1, MAP3K5, NR1H3, P2RY1, PDE4D, HSP90B1, APOA1, MAVS, DUOX1, FSCN1, CXCL11, FPR2, HLA-A, KPNA6, GSDMD, FFAR2, MMP3, ALK, HLA-DPB1, TNFSF18, IL31RA, CD163, GDF9, HOXA9, CCL28, NOS2, SFTPC, CRK, BDKRB2, STAT5A, SIGLEC1, NR5A2, PLK3, HRAS, DPP4, INHBC, OR2H1, FCGR3A, LIN28B, IFNW1, CXCR6, SFTPA1, DACH1, ASB9, DDX21, MAPKAPK2, MT-CO2, STX3, BMP5, NLRP12, MSLN, IGF2BP3, BMP8A, IL10, PARP1, PTPN5, IRAK4, PPP2R1A, IFNA6, ADAM17, IL22RA2, NR1H4, HNF1B, IK, BHLHE41, FYN, IL5RA, NQO1, TNFSF4, TNFSF8, CHI3L1, NR1H2, LRRC32, EGR1, PSMC5, SECTM1, GPER1, BAK1, VSIG4, IL33, MR1, ASB6, NPPB, PPP3CB, APOE, KLRC1, LAT, PCSK5, BRAP, NT5C3A, IL3, BACE1, PIK3R1, LY9, EPHA4, ASB5, PDYN, SIRT1, GDF11, MPO, PHEX, THPO, CXCR4, ATP10A, LRPAP1, CAV1, IL10RA, DPYSL3, FCAR, TGFBR2, CEACAM5, MAPT, TGFB2, CXCL9, TGM2, NOX5, FLI1, CST3, PGRMC1, CD8A, MMP13, CNTNAP4, TCF7, P2RY12, S100A9, CBLB, SPDEF, SMAD3, SIGLEC9, AGPAT2, GC, HSP90AA1, FOXP4, HSD11B1, BMX, GRM5, NCR3, S1PR1, ZC3H15, FCER1G, SOCS4, STAT6, HCK, IL15, FAM3C, ABCB1, IL15RA, ANGPTL2, DEFB103B, PTPN2, CALR, NR2C2, CD14, IL21R, TAB3, CDC42, ESR1, NLRP3, INHA, IKBKE, EGFR, MTHFD2L, CD83, IFNA17, SGK1, CCR6, TNFSF13B, CD34, IL4R, TWIST1, PROM1, CCL1, KCNJ12, VIP, TEK, GNAQ, STAT5B, DAGLA, EEF1A1, ZNF598, GREM2, IGF2BP1, SOCS5, ABCG2, CXCL14, USP8, IDO1, CHUK, RPS6, IFNGR2, TNFRSF12A, FCGR2B, GADD45G, MAP2K6, WSB2, SCN9A, PRKCQ, TNFAIP3, PRL, SOCS1, C5, PLAT, GRN, CBL, IFNB1, TXK, MMP1, INS, KIT, FSTL1, CARD14, PRNP, SAA1, SELP, RAC1, ASB12, ROCK1, ITGAM, KHSRP, REL, IFNA16, KITLG, PANX1, MITF, DAPK1, CXCR1, CDK8, RDX, SMPD2, AR, RAB40C, IRAK2, ITIH4, SREBF1, CEACAM20, BTN3A2, MAFB, TOR3A, CCL2, APOL1, ZEB2, TIMP4, CRP, NFKB2, PTPN12, OCLN, GDF7, COL1A2, IFNA13, PTGS2, TNFSF14, APOA4, ALOX5, TNFRSF4, SOD1, CCL17, TENM1, MAPK14, SIRPA, CD24, HGF, PTK2, PRKCB, GPI, ITK, TSC2, FCGR2A, IL33R, ASB8, MYLK, VTCN1, CD46, TRPC6, CXCL8, ITGB1, BTLA, FFAR4, FKBP6, CNR2, HCAR2, HTR2A, ASB15, WNT6, ASB14, AKAP6, SH2B3, NOD1, BLK, LYN, GPAM, CMTM3, IL6R, PRKCZ, SH2B1, GAS6, RXRA, CCL23, IL10RB, POMC, B3GAT1, KLRF2, CIDEA, VCAM1, KCND2, TRAF3, THEMIS, IRF4, IL7R, LEP, BTNL2, DLG1, TLR2, DUSP1, CD40, VEGFC, ASB16, TBX5, LCK, NCSTN, TULP4, ADO, ZAP70, CD177, LAG3, RAET1G, ATG16L1, GOLM1, NCOA4, LRRC70, SHC1, INPP5D, CCR7, F2R, PKD2, GKN1, NOX4, BCL2L1, SLC2A1, ENTPD1, WNT7B, KLF5, IFNA7, CMTM8, NRP2, IFNGR1, ROBO4, CCL13, CCDC88B, CCL25, TACR1, CARD9, FCRL4, IL1A, DYNC1I1, CD200, HLA-DRB1, C5AR1, PRTN3, ZEB1, PPARG, IL18R1, IL12RB1, LY96, MUC1, CD48, PADI2, RACK1, CISH, IFNAR1, FLT3, IL17RA, SKIL, MGAT5, LTBP1, CD28, NOX1, CHID1, DDT, TAF9, SLC22A5, PARK7, F10, RPS3, IL32, CSF2, SLC4A3, CXCL6, NR1I2, SDC4, CXCL16, TRAF2, WNT10A, STUB1, DLL1, FGL2, BMP15, BBC3, IFNA10, PTGDR2, EGF, TRIB3, MAP2K7, AREG, TXLNA, IL20RB, GAB3, TNC, NLRP13, FTH1, IL17RC, TRIL, BTN3A1, MAP2K4, WNT8A, ACP5, RIGI, PDGFRA, NDFIP1, MRC1, SNCA, APP, ADM, PLD4, GPR84, CCL19, CCL24, LIMK2, FES, CCL11, GPSM1, TFPI, NFATC4, IL17RB, RAB27A, IL17C, ELAVL1, IGF2BP2, MAPKAPK3, OAS1, IFNA4, MSR1, ETS2, MCL1, FGF10, IL1RAPL2, FZD4, SLAMF1, GDF2, FCER2, COMP, IFNA21, NRP1, CCL4L1, NLRC3, PAPPA, ABCD2, IFNA2, WNT4, AANAT, PRKACA, CASP1, ASB7, VAMP3, ADAMTS6, MYD88, ERMAP, TLR1, PECAM1, SERPINC1, GATA3, IRF1
Column: 12859_2022_4917_MOESM2_ESM.xlsx-Sheet1-node2
Caption: interaction data for these cytokines were then obtained from the String database (https://string-db.org/), involving 6**2**  Additional file 2. Interactions between cytokines used in the study

Paper: PMC9469618 (part 1 of 2)
